Paper: PMC10749428
Source: Rummagene, which extracts columns of genes from supplementary tables. Genes are given as human symbols even where the study used another organism, and not in the table's order.

Column: Table_1.xlsx-Supplementary_table_1_A-Unnamed_2
Caption: information about these variants and those in high LD (r2>0.8) can be found in **Supplementary Table 1**  Click here for additional data file
Genes (59): ABCF1 ABHD16A AIF1 APOM ATAT1 ATF6B BAG6 C2 C6orf136 C6orf15 C6orf47 CLIC1 CSNK2B DDR1 DXO EHMT2 FLOT1 GNL1 GPANK1 GTF2H4 HLA-B HLA-C HSPA1L LSM2 LST1 LY6G5C MCCD1 MDC1 MICA MICB MSH5 MUC22 NCR3 NFKBIL1 NOTCH4 NRM POLR1H POU5F1 PPP1R18 PRRC2A PRRT1 PSORS1C1 RNF39 SFTA2 SKIC2 SLC44A4 TCF19 TNF TNXB TRIM10 TRIM15 TRIM26 TRIM39 TRIM40 TUBB VARS1 VARS2 VWA7 WHR1

Column: Table_1.xlsx-Supplementary_table_2_A-Unnamed_3
Caption: information about these variants and those in high LD (r2>0.8) can be found in **Supplementary Table 1**  Click here for additional data file
Genes (13): C4A C4B CCHCR1 CYP21A2 FKBPL HFE HLA-B HLA-C MICB NOTCH4 VARS2 ZBTB12 ZFP57
